Paper: PMC5528864
Source: Rummagene, which extracts columns of genes from supplementary tables. Genes are given as human symbols even where the study used another organism, and not in the table's order.

Column: v1.xml-Table_1-Gene_Symbol
Genes (13): ACKR3 CCL20 CCL3 CCL3L1 CCL4L2 CCL7 IL1A IL1B IL6 LMNA MMP9 TNFRSF21 TNFSF10
